Paper: PMC6040674
Source: Rummagene, which extracts columns of genes from supplementary tables. Genes are given as human symbols even where the study used another organism, and not in the table's order.

Column: v1.xml-Table_2-Gene
Genes (5): CDHR1, GHITM, MINPP1, DYDC2, GRID1
